Paper: PMC13625514
Gene lists read by software from the paper's tables and supplementary files (Rummagene). Names were converted to human gene symbols, whatever the organism studied; row order is not kept.

Column: au6c00738_si_001.pdf-68-C4
Genes (17): C9, C6, F7, F5, F9, ATP5PF, SUPT20H, PLAC8, TBL1XR1, F10, POLR3H, C5, C7, NUCLEOLIN, C12orf57, BBS9, F8
